Paper: PMC7806798
Gene lists read by software from the paper's tables and supplementary files (Rummagene). Names were converted to human gene symbols, whatever the organism studied; row order is not kept.

Column: main.nxml--Gene
Caption: HLA loci, several non-HLA gene have been identified as risk genes in IgG4-RD [31,32] (**Table 2**)  Non-HLA genetic susceptibility for patients with IgG4-RDCTLA4TNFαKCNA3FCGRFCRL3PRSS1SPINK1P2RX3TOP1CACNA1CCXCR3MLL3CFTR
Genes (11): CFTR FCRL3 KMT2C SPINK1 PRSS1 CTLA4 TOP1 CXCR3 CACNA1C KCNA3 P2RX3
